Paper: PMC11598399
Source: Rummagene, which extracts columns of genes from supplementary tables. Genes are given as human symbols even where the study used another organism, and not in the table's order.

Column: toxics-12-00810.nxml-Table_2-Gene
Genes (6): ATF4, DDIT3, EIF2AK3, GAPDH, HSPA5, SIRT1
